Paper: PMC11621016
Gene lists read by software from the paper's tables and supplementary files (Rummagene). Names were converted to human gene symbols, whatever the organism studied; row order is not kept.

Column: 41592_2024_2478_MOESM4_ESM.pdf-0-Gene_name
Genes (6): CFAP418, CHRM2, CHRM5, PIM1, SARS1, SEPHS1

Column: 41592_2024_2478_MOESM4_ESM.pdf-1-Unnamed_1
Genes (6): BANP, CAMLG, CRCP, DTD1, MYL12B, POLB

Column: 41592_2024_2478_MOESM4_ESM.pdf-2-Unnamed_1
Genes (8): AP3S1, CALML4, CASQ1, LAMTOR5, NUDT7, NUPR1, PHPT1, RAB35

Column: 41592_2024_2478_MOESM4_ESM.pdf-3-Unnamed_1
Genes (7): ALDOC, C1orf21, HPRT1, IDH1, NACA, PMM2, STAR

Column: 41592_2024_2478_MOESM4_ESM.pdf-4-Unnamed_1
Genes (7): ACADSB, ATP5F1D, CHRM4, LYPLA2, ODC1, PSMB1, VRK1

Column: 41592_2024_2478_MOESM4_ESM.pdf-5-Unnamed_1
Genes (7): ARHGDIA, CABP2, CCDC197, LOC100533997, NAA50, PRPS1, SEC14L2

Column: 41592_2024_2478_MOESM4_ESM.pdf-6-Unnamed_1
Genes (7): CETN1, COMMD1, CYB5A, GPD1, KHK, SEPTIN7, ST13

Column: 41592_2024_2478_MOESM4_ESM.pdf-7-Unnamed_1
Genes (6): ANKMY2, GJA1, GSTM4, MRI1, MYL9, UBXN10

Column: 41592_2024_2478_MOESM4_ESM.pdf-8-Unnamed_1
Genes (6): BROX, GCK, PPIF, PPP1R14A, REXO2, S100A7A

Column: 41592_2024_2478_MOESM4_ESM.pdf-9-Unnamed_1
Genes (6): CACNB3, ENSA, GADD45B, PTP4A2, RAC1, SHMT1

Column: 41592_2024_2478_MOESM4_ESM.pdf-10-Unnamed_1
Genes (6): ASL, FBXO2, IFIT5, LSM8, NANS, TXNDC12

Column: 41592_2024_2478_MOESM4_ESM.pdf-11-Unnamed_1
Genes (6): AMDHD1, FBP2, GABARAPL2, PCBP1, SPRR4, TRMT10B

Column: 41592_2024_2478_MOESM4_ESM.pdf-12-Unnamed_1
Genes (7): CABP5, GMPR2, PCLAF, PFDN4, SAMD13, TWF2, UBE2G1

Column: 41592_2024_2478_MOESM4_ESM.pdf-13-Unnamed_1
Genes (8): KDSR, NUDT15, PAXX, PTPN7, SLC5A1, SNTN, SSX7, TRAPPC3L

Column: 41592_2024_2478_MOESM4_ESM.pdf-14-Unnamed_1
Genes (7): ARF3, EFCAB8, FAM170B, NUDT16, OXCT1, SDHAF3, TTC32

Column: 41592_2024_2478_MOESM4_ESM.pdf-15-Unnamed_1
Genes (7): ADRA2C, EEF1B2, HADH, MECP2, PPP3R2, PSMA6, RABL2B

Column: 41592_2024_2478_MOESM4_ESM.pdf-16-Unnamed_1
Genes (6): ACADM, ALDH9A1, MOB1B, NMRK2, OCIAD1, SH3BP5L

Column: 41592_2024_2478_MOESM4_ESM.pdf-17-Unnamed_1
Genes (7): CIMIP4, GSTT1, MYCBP, NUTF2, PPP1R1C, RABL2A, TOP1MT

Column: 41592_2024_2478_MOESM4_ESM.pdf-18-Unnamed_1
Genes (7): ATP6V1G1, CDV3, EIF3K, GRHPR, HPCAL4, PPP1R17, SEPTIN11

Column: 41592_2024_2478_MOESM4_ESM.pdf-19-Unnamed_1
Genes (7): AKAP7, COPS2, CRYGD, GIPC1, GUK1, HMGN2, PDAP1

Column: 41592_2024_2478_MOESM4_ESM.pdf-20-Unnamed_1
Genes (7): ADH1C, GRPEL1, HTR1B, MYL5, PFDN1, PSMB2, SNX2

Column: 41592_2024_2478_MOESM4_ESM.pdf-21-Unnamed_1
Genes (7): C19orf33, CHMP1B, IGBP1, MAGEA3, NDRG4, NUDT3, OLAH

Column: 41592_2024_2478_MOESM4_ESM.pdf-22-Unnamed_1
Genes (5): CCT7, DDI2, EEF1G, NAP1L4, PDIA6

Column: 41592_2024_2478_MOESM4_ESM.pdf-23-Unnamed_1
Genes (7): CBX5, CHRM1, CHRM3, MIF4GD, NAGK, RCN3, VSNL1

Column: 41592_2024_2478_MOESM4_ESM.pdf-24-Unnamed_1
Genes (6): BCL2L1, CPOX, GCLM, GGPS1, PBDC1, UFD1

Column: 41592_2024_2478_MOESM4_ESM.pdf-25-Unnamed_1
Genes (6): DRD1, ERP29, MAP2K4, MRM3, PAIP1, UBL4B

Column: 41592_2024_2478_MOESM4_ESM.pdf-26-Unnamed_1
Genes (5): EIF4H, MAT1A, NUDT22, QPRT, TOM1

Column: 41592_2024_2478_MOESM4_ESM.pdf-27-Unnamed_1
Genes (5): ADH1B, IFIT3, NAPA, NNMT, SH3GL1

Column: 41592_2024_2478_MOESM4_ESM.pdf-28-Unnamed_1
Genes (6): ACYP1, ADRA2A, AGXT, ARF5, ARHGDIB, EIF5AL1

Column: 41592_2024_2478_MOESM4_ESM.pdf-29-Unnamed_1
Genes (6): ASRGL1, ATP6V0D2, BATF, BCAT1, BPNT1, CAMK1

Column: 41592_2024_2478_MOESM4_ESM.pdf-30-Unnamed_1
Genes (7): CBX3, CCDC12, CDA, CDC42, CLNS1A, CSK, DNPEP

Column: 41592_2024_2478_MOESM4_ESM.pdf-31-Unnamed_1
Genes (5): DPYSL2, EIF5, EIF5A2, FAM177B, FH

Column: 41592_2024_2478_MOESM4_ESM.pdf-32-Unnamed_1
Genes (5): FOXO6, GADD45G, GFUS, GOT2, GSR

Column: 41592_2024_2478_MOESM4_ESM.pdf-33-Unnamed_1
Genes (7): GSTT2, H2AP, HRAS, HS1BP3, IFIT1, LGALSL, LSM12

Column: 41592_2024_2478_MOESM4_ESM.pdf-34-Unnamed_1
Genes (5): MIOX, MPG, NCF1, NHP2, NTAN1

Column: 41592_2024_2478_MOESM4_ESM.pdf-35-Unnamed_1
Genes (7): NUTF2, OCLN, PAFAH1B2, PDCD10, PFN1, PHYKPL, PSMA3

Column: 41592_2024_2478_MOESM4_ESM.pdf-36-Unnamed_1
Genes (7): RAC2, RIDA, SH3BGRL2, SLC28A1, SMS, SPOUT1, SPRR1B

Column: 41592_2024_2478_MOESM4_ESM.pdf-37-Unnamed_1
Genes (7): SSNA1, SZRD1, TP53I3, TRAPPC3, UBE2D3, UBL4A, UQCC2

Column: 41592_2024_2478_MOESM5_ESM.xlsx-Sheet1-SCX_fraction_2
Genes (19): ACKR2, ATP5PF, C12orf57, C2, C4A, C6, C6orf47, CLIC1, DIO2, ELSPBP1, ENPP3, F10, F12, F2, F8, NDUFA2, PLEKHM1, UBA7, USE1
